Paper: PMC11733279
Source: Rummagene, which extracts columns of genes from supplementary tables. Genes are given as human symbols even where the study used another organism, and not in the table's order.

Column: 42003_2024_7334_MOESM4_ESM.xlsx-PLAC8_specific_binding_proteins-Unnamed_1
Genes (2155): TSG101 CCAR2 PSMB2 ZNF207 IARS1 CAMK2D XPNPEP1 LMAN1 HACL1 GPKOW CRTAP RSU1 DPYSL5 PSMD3 PREB PARP10 ADSL ELP1 BZW2 IDI1 SMCHD1 PRRC1 DAZAP1 RPL17 DDX47 ANXA11 DNAJC3 NHERF1 SRR IREB2 TMX1 POLD2 CHP1 SNX5 VARS1 GANAB RFC4 NELFE NUP54 TUBB2A NUDT5 PMM2 NMI PCBP2 MAPKAPK2 EIF4B FAM169A ATXN3 VPS4A DNAJC7 MPRIP YLPM1 SRRT VPS52 STRN3 MESD NCDN DHX29 LDAH STX17 IMMT ZFP91 HTRA2 EXOC2 ARFGEF1 IST1 TGFB1 EIF6 CDK9 WRNIP1 SNRPB AIDA LARS1 RAD23B EDC4 PCF11 EEF1D RPS16 ACTR2 APTX P4HA3 TOLLIP ZNF827 BSG TNS3 PSMD11 DRG2 PAPSS2 PSMA2 IGF2BP2 POLR2B CA2 DDX39A CPNE1 COPS4 TES GALNT2 RDX RALY FNTA FIP1L1 ZNHIT2 CALR PTBP3 HMGB1 AK1 PSMB8 PNP TWF2 RIC8A CPNE7 CCT6A GFPT1 SMC1A FAHD2A PSIP1 XRN2 EEF1B2 EIF2S2 FKBP15 SNX7 DNAJB11 BIRC3 GCN1 ACOT7 DENND4C RIOK3 FCHO2 TOM1 AIP HNRNPL SNRPA PPM1G LIMD1 CHMP1A CPNE3 TIGAR COPB2 EIF2B2 PPP2R5E DOCK1 DHX38 HNRNPM HSPD1 TRNT1 STAT1 RAE1 PGAM5 TUBGCP3 USP15 CORO1C LRRC20 A2M PICALM B4GALT1 UBR4 GMDS PLS3 LUC7L GET3 ZC3H4 MAT2B NUP155 ARIH1 QSOX1 NPEPL1 RPL7 PARK7 GNPDA1 SEPTIN6 TXNDC5 SBDS MAD1L1 GSDME MAT1A LRBA EEF1A1 MYL6 GDI2 RBM4 CTNND1 BPGM SMARCE1 RIPK1 EIF3J ZFAND1 MOB1B PML UBAP2L OGFR UBA1 EXOSC9 TRIM56 TUBB4B ARCN1 DAB2 SORD IPO9 NARS1 XRCC6 TNIP1 CBX8 SHC1 CSE1L USP39 MAP2K1 CMSS1 WASHC5 FTH1 GOLGA4 AMDHD2 LZIC DNAJC8 PLPBP SNX4 PLAA NOMO2 RBM27 PSMC5 ARHGAP1 WARS1 ARL3 HDAC1 BRD9 TXNRD1 NDRG1 RPS6KA1 SEPTIN11 DECR2 G6PD PTPN12 RAP1GDS1 PSMA5 SH3GLB2 PRKAR2A A1BG CNDP2 EZR CPSF3 DNAJA1 CD2AP TBC1D10A ANP32E PAPOLA TBCEL RPUSD2 SQSTM1 TMED9 ETF1 MYEF2 TMED8 SEC63 EMC1 TRUB1 LDHC CTNNA1 DPYSL2 RPL14 RBM26 TUBB3 IRF3 UBE2O MOB2 CNOT9 ECI1 TWF1 HMBS MARCKS CAPZA1 YTHDC2 GLS CORO1B MATR3 KPNA6 TRIR SREK1 PUS7 PTPRJ NAPA MTMR14 MACF1 ACAT2 ESYT2 XRCC5 HSD17B10 AASDHPPT RAN GNE TRMT1 F5 PSMA6 PRKCI DIAPH1 NELFCD BORCS6 DARS1 ERLIN2 ENO1 SARS2 AFF4 FABP5 STAM2 SCYL2 IDE NDRG3 DPH1 RAVER1 CYFIP1 PPP2R1A RAB5A CNOT1 TFRC HSPA1B SNRNP200 TRAP1 UBXN1 ALDOC SEPTIN10 GEMIN5 ILF3 POFUT2 CP COPA SH3GLB1 TRAF1 PSME3 CNOT2 THOC3 LIN7A NSUN5 XYLB CRYZ SNTB2 PGGHG PPP3CA SCRN2 PSMG2 TMOD3 ARFGEF2 MPI TPM2 IDH1 PTK2 HMGB3 MAGED2 HNRNPR ESD ACY1 HDLBP FUS NLRP2 RBM15 DDX39B EXOSC7 PHGDH SMS RAB5C SMG9 EIF2S3 VPS4B DNAJC13 PSMD8 RASA1 ACLY C1QBP GLG1 DHRS7 ANXA5 PSMB4 SCAMP4 PHAX ARHGEF12 PDAP1 NUP153 LASP1 ARPIN RALGAPB RMDN1 NUP58 BDH2 ARPC2 ALDH1A3 HPRT1 AIMP2 PPFIBP1 ELAVL1 EIF5B FLYWCH2 GALT KYAT1 GPHN UAP1L1 MYO18A NEK9 RPL22 RAI14 MAPRE1 FARSA DUSP12 CRKL NELFA SSB ABL2 RPS10 MYG1 CNOT12 PBDC1 CASP3 SRP72 SET ADD2 PPM1A GIGYF2 TAGLN SEPHS2 UBE3A AKR1B1 CIAPIN1 PLOD1 TUBB2B LEO1 PPM1F ABCF1 NFKBIB CUL5 CA13 SCAF4 NT5C2 MYOF USP11 ATP6V0D1 RAB15 PSPH PLCB3 HGH1 PDCD10 SRGAP2 DNM2 KRT7 GLO1 BACC1 GAB2 DYNC1H1 HCFC1 OSBP SRSF7 RABGAP1 BUB3 SNRPD3 DIDO1 TCEAL5 APOL2 TESC FKBP10 MAPK1 FAM120A CFL1 PPFIA1 RSRC2 RPL18A SF3A1 TPM1 RPN1 AKT1 ACTN1 PSMD5 TPI1 CD44 AK4 PSMD4 PSMD13 RNASEH2B DPYSL3 PSMA4 H6PD POLDIP3 ACTR3 RAB5B CRK NMNAT1 SPART SEPTIN8 PTBP1 RPL13A FEN1 ARF4 XRCC4 RPS11 POGLUT1 CROCC CERT1 CSNK2A2 ARPC1B ACO2 AHCY YWHAG NUP214 AGO1 RBBP4 DERA CHMP3 DDRGK1 PSME2 PNKP ALDH16A1 XPO7 EHBP1 HMGB2 TCP1 DLD NCAPD2 CPSF6 LMAN2 KLC4 DDX6 SIN3A TMEM205 SMYD5 EFL1 IK GTF2B UCHL1 PLOD3 CLTC AKR7A2 AP3D1 SCFD1 HNRNPUL2 LDHA ASCC2 DNPEP BYSL SDSL MSH6 PMVK PAFAH1B3 SNX6 MEF2D CEBPB UGP2 ARPC4 SEC31A SMARCC2 QRICH1 RPRD1B NECAP2 ZPR1 PAWR CBR1 SRA1 RUVBL2 NANS CLINT1 COL4A2 CCT7 RBM39 ECHDC1 NAA11 USO1 RPL15 NEDD4 ZRANB2 FLNA RPL29 SNRNP70 CWC25 CLIC1 ABI1 SOD2 IPO4 TMEM109 PCNA FAM216B BICC1 ANAPC7 NFAT5 TPD52 EEF1G YARS1 SURF4 EHD4 PGD DDX59 C1orf35 COLGALT1 PPP2R5D SPAG1 ZC3HAV1 GNL3 RAB6B PREP OPTN FXR1 ABCF3 PFKP RDH11 DYNC1LI2 ACADVL AP3S1 NCBP3 OSBPL10 GLOD4 PSMG1 EIF3D MYO1B GRWD1 EIF5 MYH9 CFAP20 PAF1 EMC7 TAGLN2 PPP1R12A ECPAS MAP1B TPD52L2 AACS RPL26 SEC22B THOC5 DNAJA4 USP5 PRPF31 PXDN DDX21 ASPH NCSTN VPS51 FGD6 SMAD5 RRP1 NME7 NUCB1 MAPT GCLM CUTC BAG6 IGBP1 NCEH1 YWHAQ RTF1 PABPC4 AIMP1 TPP2 DDX3X MORF4L1 PCYT1A FLII NAE1 API5 OTUD6B GLB1 HSD17B4 DRG1 XRCC1 PRPF40A GSPT1 ITIH4 TGFB1I1 SMC3 DTYMK AKR1A1 CWF19L1 QTRT2 DNAAF5 NCOA5 CHD4 AP2B1 MAN2C1 FAF1 CUL4B PRPSAP2 POLR1C TSLIG3B ITGAV USP14 DPYSL4 PARD3 ARL13B EXOSC4 SLC4A1AP LGALS3 DCP1B MCM2 UBE2Z AVL9 NPLOC4 KIAA0930 TRIP11 PTPA NOL3 HEXIM1 DLST CHMP2A SF3A2 MSTO1 COL7A1 USP10 TJP1 RBM25 SKIC2 PPP4R1 OTULIN HDHD2 GSTK1 STRN4 RAB7A PGM2 C1orf167 EIF2S1 STRN ITIH2 SKIC3 ARMC1 PAFAH1B2 EIF3E ERGIC1 RAB8B COPS3 RBM8A GOT1 AP2M1 RELB NT5C EHHADH KHDRBS1 TUBA4A LPP HADHB PSMA3 NUBP1 CBR3 UBE2K SMC2 MAP7D1 TMED4 TBK1 JMJD6 SMU1 PAK2 HMGCS1 IWS1 LARP1 SMC4 HS1BP3 HSPA14 CD2BP2 EWSR1 MRE11 GSN FAF2 UBTF NSF TCEA1 UBAP1 SRSF11 PPL PDE12 CUL2 SLC25A6 PM20D2 TERF2IP YTHDF3 IDH3A NXN CS SYNCRIP MRPL13 SMN2 THBS1 RCN1 GYS1 PQBP1 NAA25 PCNP DCUN1D4 HECTD1 HNRNPU GALK1 OSBPL9 DHRS4 U2AF2 FKBP3 VTA1 EML3 SNX2 KCNH1 TPP1 TMPO IRF2BPL TSN TBCD AKT1S1 SPCS2 HEXA GRB2 ALDH7A1 BHMT AXL CCDC25 NCBP1 CLASP1 MVK GCLC LAMP1 RTCA TRIOBP PIH1D1 WASL IRGQ HNRNPC PSMA7 PRPF3 LGALS3BP SERBP1 PNN MYH10 TRIM25 ASMTL RTCB EIF3A NCKAP1 LUZP1 EIF4A1 VIM CKAP5 PURA MAP2K4 G3BP1 NAGK RNF213 SAR1B DFFA EPS8L2 TXNL1 TBC1D17 SRSF3 SHTN1 TPT1 EIF4H CCS IQGAP1 MCL1 WDR1 DCTPP1 GSDMD TBC1D5 DBNL ATXN2L MSRA GART DOCK7 OAS3 GOLGA3 RPA1 NAPG PITPNB PSMD7 NNMT DVL2 AHCYL1 DDX19A WDR81 PRRC2A GALK2 ZNF622 FNTB PEX19 SYNGR2 POFUT1 EGLN1 TXLNA PRPS1 SHMT1 SYNPO IPO7 VCL SEPHS1 SEC23IP RCC2 PTPN23 EGFR ARHGAP17 ALDOB PACSIN2 LSM12 GLA CAPN2 NIT1 DDX41 PRKACA PRKCD ALDH3A2 CMPK1 SERPINF1 PSMB5 LAP3 CDK7 NTAN1 ASAH1 UBE4B YWHAB DNAJA2 CSNK2B SIGMAR1 ANXA4 SNRPA1 STRAP TSLIG3A SF3B3 CPSF7 TALDO1 TOP1 LMNB1 PRRC2C USP32 SF3A3 NIPSNAP2 WDR4 PRDX6 ECH1 CTDP1 RANBP1 GATAD2B CMAS LRRC57 EEA1 DDX5 EMD LDHB MCMBP ANXA6 KLC1 RRP1B MICALL1 ADAM10 HNRNPDL PAFAH1B1 THUMPD1 SERPINB3 AKR1C1 SYNJ2 UBR7 SRP68 MYH14 RPS6 PTGR1 ENO3 STXBP1 ANAPC2 HSPA5 CBL SRSF8 ST13 PALM2AKAP2 GTF2F2 KATNB1 TUBG1 PDCD6IP SCLY EXOC6B JPT2 MDH1 MSN ADSS2 HSPA12A LIMCH1 TTC19 YBX3 CEP170 SORBS3 PSAT1 RPS2 DDX17 MVP TMEM43 EPHX2 TPM4 DYNC1I2 MTA2 FAM50A TLN1 CARM1 SERPINB1 RPL4 BPNT1 PRPF6 PAK1 DIMT1 AFG2B UCHL3 INTS3 RABEP1 PYGB PACS1 COPS5 UCHL5 XPO4 CALD1 FUBP3 EIF3I IFI35 LYPLA1 SAMHD1 VDAC3 ASAP1 AP1G1 PFKM ZNF638 CYRIB RAB3IP GDI1 VBP1 SESN2 CHLSN RICTOR NAP1L4 OGA SAE1 PFAS COPS7B RBM12 FBL CCDC9 NR3C1 SIL1 TMED1 HARS1 RPS5 ARAP1 METTL16 CSDE1 GALM BLVRA PPCS H2AC20 DPP7 VPS33A HNRNPLL EIF4G3 PSMD12 VASP ME1 RABL6 IFRD1 MCM4 MADD LTV1 PFN1 ARL6IP5 DDX50 MAPK3 PPP1R7 AMPD2 STT3B CPS1 PRMT5 CCT3 TSSK4 PPP4R3A COPS6 PSMB3 C3 GNS TTC27 ASS1 VCPIP1 PGRMC1 MYO1C PDLIM5 RAB1B PTPN1 PCIF1 USP47 SUCLG2 DEK TAOK1 FH HNRNPD BLMH PSME1 WDR11 OGT ATP6V1A TKT HUWE1 CARS1 LYPLAL1 TRMT5 DHX9 GPS1 ATP6V1E1 PRDX2 TP53RK VPS29 CDC16 DDX1 ADD1 NEMF HSPA4 ANP32A NUP43 GIT1 KIF13B TRIP6 CTBP2 RTN4 ACTL6A NOB1 EIF3F EML4 GBA1 AP3B1 ANXA3 P4HB EXOC4 RAP2C PNPO PSMD1 CTPS1 PAICS GTF2I ITPA AKAP10 RBKS KRT72 ACIN1 SCRN1 DDX20 BAIAP2L1 TP53BP2 SEC16A HBS1L DAPK3 SHMT2 DDX46 RCC1 ABCE1 FKBP5 TBCE SEC24B SMNDC1 SAP130 SART3 SFPQ FHL2 INPPL1 PSMD6 DNAJB2 PDIA5 SPR NOP58 POR CHKB GSPT2 GAN ISOC1 PEPD INPP1 PDIA6 RBMX VCP WASF2 HECTD3 HAT1 MAP1S PGM1 EIF5AL1 CAPRIN1 IPO5 IGF2BP1 AFG2A TCERG1 PPP1CA AP3M1 NPEPPS GSTP1 FKBP9 STK10 PRPF4 WDR91 BAG3 EIF2B4 HPF1 AP2A2 SGPL1 GMPR2 NR2C2 SEPTIN7 RBM17 PRKCSH RALA XPO5 HADHA PGRMC2 GMPPA KNG1 YWHAE SEC23A VAPA ENAH LLGL1 AGPS MAN2A1 PTGES2 TKFC ABR SF3B4 IL18 ACAA2 VPS45 GCC2 DOCK5 HDAC6 PDIA4 RAB2A CLASP2 LAMC1 MTOR RANBP2 HSP90AA1 RBPMS GLRX3 ALYREF HNRNPH3 SSU72 ADPRS ILKAP ZC2HC1A PAAF1 MOGS EXOC7 PGAM1 CC2D1A XPOT PSMC6 PPP4R2 PFKL PPP1R8 DNMBP QTRT1 PDCD4 GMPS COPB1 RPL6 RBBP7 LRRC59 DCAF1 SMAD4 GTPBP1 PAPSS1 EIF2A SRPK1 PRPF38B MON2 U2SURP EIF3L EIF3CL PLS1 CNOT11 NQO1 MSH2 SF3B2 FNBP1 RPS6KB1 TIA1 ANXA1 LXN PDLIM7 HP1BP3 COASY APPL1 BLVRB SPECC1L TUBB ERF CPSF1 MCM7 BICD2 ADRM1 UGDH NMT1 HNRNPAB UBFD1 SCAMP3 RPSA DECR1 SND1 C4A CTSZ RPS25 ARHGAP35 GSTO1 AGFG1 DCTN1 FSCN1 MCM5 CUL1 NISCH CAPZB MTHFD1 M6PR TMX3 RNH1 IKBKB CSK TRIP10 PRDX3 NFIB DNM1L SCCPDH POLD3 CCAR1 SRP54 ZNF598 POLD1 PRKAA1 CAPN1 FDPS ASL MOV10 NRDC PI4KA TSR1 SH3PXD2B ZYX HEXB AARS1 KYNU SLAIN2 SCRIB HNRNPA3 HDAC2 PALLD CLTA RPL27 FAU ALAD NOLC1 FUBP1 SSRP1 EIF4E AP1B1 DNM3 MAT2A CTAGE1 ANKRD28 FASN GPI PRKDC CNN3 DNAJB1 TPR CTTNBP2NL FDXR PGP ENOPH1 DDX18 ABHD14B MGMT MCM6 RPS8 HSP90AB1 IGF2R DCPS NUCB2 PATL1 NIBAN2 EPS15L1 PPM1B TUBB6 ARHGDIA RBM10 SART1 NFKB2 KRT18 CLNS1A QNG1 COPS7A NAXE CSNK2A1 WDR55 RPL10A THOC1 GOPC BCCIP NUP205 DDI2 RABEP2 PYGL C5 DYNC1LI1 GTF3C3 MID1 BLOC1S3 PYCR1 PTER USP7 NUDC KTN1 CKAP4 RNF214 CLIP2 DDB1 ME2 POLR2A HABP4 SUPT16H HGS ERP44 GMPPB MMS19 PSAP CHMP4B RAB8A DDAH2 EIF4G2 APEH ASPSCR1 PHF23 WIPF1 NHLRC2 ARFIP2 RAD50 RELA GTF2H2 AP2A1 CANX SSR1 RPS3 WDR77 TPM3 HIP1 EML1 LIG3 XPO1 SRM DDB2 H1-3 SLC3A2 TNPO3 CHORDC1 YTHDF1 PSMF1 CRIP2 UNC45A OSBPL8 OSGEP PPP2R2A CCDC93 SMAD2 PDXDC1 KYAT3 MARK3 PSMC2 UBE3C TRIM28 CLP1 TTLL12 PTPN11 PKM ITGB1 FMNL1 ATXN2 PSMD14 CCT2 COPG2 CHAMP1 OLA1 GTF3C1 CTTN PLCG1 CDK5 RTRAF ACTN4 STX12 HK1 ATP1A1 RPL5 PLOD2 TRA2B RPL18 MDH2 TBC1D9B CAD PA2G4 CTSB CPT1A MSI2 NLN PLIN3 NOP56 UMPS WDR13 RPS4X RPL19 HNRNPF MRGBP TP53I3 KIF5B LZTFL1 SRSF9 RIN1 SWAP70 RAB9A RRM1 NXF1 PIK3R2 ANKHD1 PAXX ERC1 STOML2 CFDP1 PSMD2 ADA HSPA2 LACTB2 RAB3GAP2 STAU1 AMDHD1 NASP MYBBP1A DNAJC10 ELAC2 TRIM16 GARS1 RRP9 RRAS CDKN2AIP DRAP1 PSMB1 NSUN2 HNRNPK ARHGEF28 CAP1 TOP2B WDR37 STK4 RBCK1 CAST TYMP RAC3 DBN1 RAB34 SEPTIN9 PPME1 COTL1 COPE EFTUD2 TRMT6 C9 USP9X DDX42 HEATR3 NCK1 TRAF2 SMARCB1 FLNB HDGF EIF2AK2 JMY UBLCP1 TTC4 DIS3L2 ILK AHSG APMAP EPB41L2 OTUB1 EIF3G PIP4K2C DNM1 SUGT1 ATP6V1H EHD2 DENR UTRN GAPVD1 PRMT3 PNPLA6 SLK SEMG1 HTATSF1 LTA4H NELFB RPS23 MEMO1 CDK1 TRIP13 RBM14 EIF3B THUMPD3 CCDC43 FKBP4 ALDH1L1 CDC23 CHD1L CPD HSDL2 CNN2 ABCF2 COPS2 ARHGAP12 CCNK CDC37 THOP1 TBC1D15 PHF10 RIGI CAP2 TUT7 CLUH PRKRA SGSH GSTM5 RAB40C IGLL5 METAP2 HSPA4L PCYT2 PARP1 SPAG9 PRKCA INF2 CSTF2 CHMP1B R3HDM2 NACA GCA ANXA7 ACTR1B SRRM2 GBF1 MFAP1 DBR1 RBMS2 CNP LYPLA2 RABGGTA AQR ATP2A2 PSPC1 ACTR1A CLIC4 FXR2 PPP1R13L PARD6B UROD P4HA1 FARSB BCAP31 TFCP2 DDX3Y RANBP3 XPC ACAA1 RPL34 RPS9 ABRAXAS2 ATRIP AARSD1 UBA3 RANGAP1 UBA6 GSS RFC2 PUF60 RNMT NUDT21 TATDN1 LSS HNRNPA1 CLIP1 PDLIM1 EFHD2 MVD NFKB1 KIFBP ERAP1 DHX30 NUCKS1 ACTA1 SRSF6 ITIH3 CCDC22 IMPDH2 BAG2 GTF3C5 PPAT TIMM44 LRRC47 EIF4A3 SNRPB2 RAB14 LNPK CNOT3 FAH MAP2K2 CYB5R3 CUL4A KARS1 CAPZA2 PDCL3 C8orf33 RAB3GAP1 RAF1 SNW1 EIF3H NAMPT ATG3 UBE2R2 KIFAP3 ITGA3 RPL8 FERMT2 TCOF1 MTREX ZNF511 ACOT8 ARHGEF2 MTHFS APEX1 ALDH9A1 TNFAIP2 TIAL1 TUBA1C MAPRE3 PPIA ZFYVE19 STXBP3 FHL1 MAN2B1 SH2D4A BCLAF1 ENO2 CUL3 ARFIP1 HYOU1 PIP4K2B STK24 ACACA G3BP2 UAP1 PABPC1 DDX19B AHSA1 GBE1 PES1 PARVA SEC24A ACOT1 TRIM4 BIN3 SMARCD2 TNPO1 EXOC8 NUP98 UPF1 QKI SNX27 PGM3 LMCD1 WNK1 PSMC3 RHOC PKP3 TRIM47 UGGT1 CARHSP1 ABI2 NIBAN1 COPG1 OPLAH HNRNPA0 IMPA1 SARS1 CSRP1 TBCB AHNAK2 KHSRP EDC3 NAA15 DHX36 DCXR NUFIP2 STAMBP HSPH1 SRSF1 PPP1R12C PXN AP1M1 TANK DCK ITGA5 SEPTIN2 MCM3 SCPEP1 ZNG1C HTRA1 EIF3K PSMC4 PITPNA TOM1L1 STAT3 ARF3 CA8 ARIH2 PLCH1 SNX1 NUP93 GOT2 NAPRT SERPINH1 ADAR RRBP1 RPL21 SH3GL1 ALDH3B1 CDV3 PKLR RPL10 ARHGAP18 FBXO22 ACSF3 SUOX KPNB1 TMEM165 POTEE BROX LANCL1 SCAMP2 RDH13 CHERP HSP90B1 QARS1 AKR1B15 GSR SHFL SPTBN1 ZFYVE1 SKIC8 FBLL1 STK26 KIF2A GFUS CDC42BPA LARP4B MIA3 CORO7 STIP1 USP40 SACK1H SRSF5 PEBP1 AAK1 GALE ANP32B CCDC50 ERO1A SRPK2 LACTB DSC3 NTPCR PHACTR4 PYCR3 STRIP1 TTC1 PIR ADO SELENBP1 SERPINA1 RPN2 UBQLN2 P4HA2 VPS18 OCRL DDOST SF1 LARP7 THYN1 HSPA13 SYPL1 LTBP4 COG1 PKN2 RACK1 SYNE1 CHTF18 DPP3 TIPRL RPA2 ERP29 YTHDF2 PCBP1 RRP12 AIFM2 RPS18 GPX1 HDGFL2 METTL1 WBP2 ADK PSMA1 ARFGAP1 PRKAR1A FN1 PDIA3 DCTN4 HOOK3 EXOSC10 RPL13 CPNE2 EXOC3 RAB3C PHLDA2 SPTAN1 CSNK1A1 CC2D1B STAT6 CLGN CCT4 PARP4 LUC7L2 GNL1 RO60 BZW1 CRMP1 PCK2 IMPA2 RPL24 TYW5 YWHAH CACYBP ASNS NONO VPS33B CHMP4A ACSS2 EEF2 CCDC124 RPLP0 PRDX4 EPS15 CYB5B ELP3 GSK3B ADH5 PPIP5K2 FNBP4 GRHPR NCOA7 VRK1 PRMT1 IKBIP RNF40 NAP1L1 RECQL SERPINC1 YKT6 BAX NFIC CAMSAP2 AKAP12 CTBP1 ZNF787 TBC1D2B NUP88 HIC2 RFC3 H1-10 MTDH UNC119 GSTA1 FBXL8 IGF2BP3 CDC73 MICAL1 KLC2 GORASP2 TRNAU1AP CRLF3 PHB1 AGL LRSAM1 SLFN5 SNRNP40 SF3B1 LRRFIP1 UBA2 NIT2 SERPINB6 DKC1 IQGAP2 CCDC6 NSFL1C SCAMP1 DNMT1 SRC ATG5 PSMB7 EXOC5 GCFC2 CTPS2 CERS2 ROCK2 ATP6V1C1 IRF2BP1 EPHX1 PPP6R3 RUVBL1 VAV2 TUBGCP2 TMA16 HAUS6 SIPA1 NECAP1 UFD1 FANCI MROH1 EIF4G1 PHLPP2 PPWD1 TRIM65 KIF11 PCMT1 PPA1 SERPINB8 XRN1 AK2 DDX23 RNPEP ASRGL1 ZC3HC1 LRPPRC PSMC1 ACSL1 PPIL4 VAT1 FHOD1 LPIN1 VPS36 SARNP RAD23A ARHGEF1 THRAP3 ISYNA1 HNRNPUL1 CAND1 KPNA1 CYTH2 LRRC40 SERPINB9 ELMO2 CSTF1 RPS14 SHPK TOMM34 OXSR1 VTN KIF21A NMT2 TGM2 KPNA2 PCYOX1 PGLS PGK1 GNB1L SEC24C ATIC TRIO LSM14A WNK2 USP48 UFM1 SAR1A DIP2B ADNP GTF3C4 PRPF8 TP53BP1 XIAP PHLDB1 HEBP2 TJP2 FYCO1 SNX8 CCT8 ACO1 MTCL1 VPS35 MPST RARS1 HDDC3 TSNAX DOCK10 RPL7A TFG CDK11A IPO8 CCT5 HMOX1 VPS26A CDC5L YIPF5 RAB13 USP24 ALDH1A1 RPS6KA3 LUC7L3 TARS1 EHD1 CPOX TUFM HERC4 MAP4 DNAJC9 NUDCD1 PLEKHA2 ETFB PPP1CB ACAT1 DPYD TARDBP RUFY1 WASHC2C ANKFY1 LMNB2 FAM114A1 USP8 AP3M2 SSH3 GLUD1 ILF2 PLEC PDS5A AGO2 QDPR SUMF2 RAB11B DCTN2 PDS5B CAPNS1 SHROOM2 SH3KBP1 ATP6V1B2 PRPF19 NCAPG PPP4C MARS1 FRMD8 POP1 ESYT1 EPRS1 GOLGA2 HDHD5
